Paper: PMC11591139
Source: Rummagene, which extracts columns of genes from supplementary tables. Genes are given as human symbols even where the study used another organism, and not in the table's order.

Column: animals-14-03288.nxml-Table_A1-Antibody
Genes (8): ALKBH5, FTO, METTL14, SRSF3, WTAP, YTHDF1, YTHDF2, YTHDF3
